Paper: PMC11761386
Gene lists read by software from the paper's tables and supplementary files (Rummagene). Names were converted to human gene symbols, whatever the organism studied; row order is not kept.

Column: CTM2-15-e70196-s005.pdf-5-GATA3
Genes (24): WLS, ATP6V1C2, PTGES, TINAGL1, TENM3, CLDN4, GRAMD2B, PTN, HSD17B1, SLC7A2, SP6, DLX3, KRT7, ABCG2, ZFHX3, PPARG, GCM1, CEBPA, TEAD1, HSD3B1, GRHL1, FYB1, TFAP2A, RAB31

Column: CTM2-15-e70196-s005.pdf-5-ADAM15
Genes (23): NR2F2, CYP19A1, FAM110A, CYRIA, TFEB, C2orf72, XAGE3, DAB2, SYNJ1, PPME1, ADAP2, CLIC3, PTPRE, PID1, MED12L, TPD52L1, C1orf115, EVA1B, S1PR2, MPP1, CRYBG2, SLCO4A1, GJA5

Column: CTM2-15-e70196-s005.pdf-5-TANC2
Genes (23): ENG, SH2B2, CLEC1A, IL36RN, MRGPRX1, GADD45G, PMEL, CCR7, FOXO6, MACIR, EPAS1, ITGB4, NRIP1, CA12, CCKBR, RELT, GREB1L, KANK4, ADGRG1, IRX4, ITGA1, PSD4, ARID5B

Column: CTM2-15-e70196-s005.pdf-5-EPB41L3
Genes (22): TGFBR2, PRKCH, CSF3R, OAF, HPCAL1, ACKR2, QSOX1, CLMP, GNG12, WIPI1, GRAMD2A, SYNPO, PGCKA1, ADAMTS1, MBNL2, ERVMER34-1, ADAMTS20, CAPN6, RHOBTB1, RHOU, COL21A1, TNFAIP2
